Source: Rummagene, which extracts columns of genes from supplementary tables. Genes are given as human symbols even where the study used another organism, and not in the table's order.

Genes (59): ADHFE1, ASPM, ATF6B, BICRAL, CACNA1S, CAND2, CEP85, CFAP251, CLCN1, CRYBG2, E2F1, EBLN1, EFCAB13, ERCC6L2, FAT2, GRXCR1, HNF1B, HS1BP3, HSPG2, ITGA6, KCNT2, KDM5A, KLHL5, LHPP, LRMDA, MADCAM1, MAGI1, MCM10, MEGF6, MORC1, MTMR6, NAV1, NEB, NRAP, NRP1, OR10V1, PCDH1, PCDH15, PLBD1, PRMT2, RFX4, ROBO2, SACK1B, SERPINB13, SERPINB3, SEZ6L, SHF, SLC28A2, SLC6A15, SPAG16, SPDYA, SPINT4, SYT9, TEP1, TMPRSS15, TMX4, TOP2A, ZC3H13, ZC3HAV1
Column: pone.0180488.s002.docx-0-Gene
Caption: significant in our analysis (p<0.05) among the entire study cohort can be found in **S2 Table**  Results for the 100 most highly significant SNPs in the inherited effects analysis, entire ALL study cohort.(DOCX)  Click here for additional data file

Paper: PMC5560704
